Source: Rummagene, which extracts columns of genes from supplementary tables. Genes are given as human symbols even where the study used another organism, and not in the table's order.

Genes (343): ABCA1, ABHD3, ABTB3, ACAT2, ACSL3, AK4, ANGPTL4, ANKRD10, ANPEP, APOBEC3G, APOL2, APOL6, ARAP2, ARID5A, ARL5B, ATF3, ATP2B1, ATP6V1B2, B3GNT2, BATF2, BEX2, BHLHE40, BIRC3, BNIP3, BST2, BTG1, C21orf91, CA12, CASP4, CCDC59, CCDC71L, CCL7, CCL8, CCNT1, CD274, CD276, CD68, CDCP1, CEBPB, CEBPG, CENPL, CHST11, CLCN6, CLDN1, CMPK2, COQ10B, CPD, CPEB4, CREM, CSF1, CSRNP1, CSTB, CTSL, CTSS, CX3CL1, CXCL10, CXCL11, CXCL9, CYP51A1, CYSTM1, DAB2, DBI, DDIT3, DDIT4, DDX60, DDX60L, DHCR7, DKK1, DNAJB9, DRAXIN, DTX3L, DUSP5, DUSP6, DYRK3, E2F7, EDNRA, EEIG1, EGR2, EIF2AK2, EPAS1, EPB41, EPSTI1, ERO1A, ERRFI1, ETS2, EXOSC6, FABP3, FADS1, FADS2, FBXO39, FDFT1, FEM1C, FGR, FNIP1, FNIP2, FOSL1, FTH1, GBP1, GBP2, GBP3, GBP4, GBP5, GCLC, GCLM, GDF15, GEM, GLRX, GM2A, GNA13, GPAT3, GPNMB, GSR, HBEGF, HELZ2, HERC5, HERC6, HERPUD1, HIF1A, HK2, HKDC1, HMGA2, HMGCR, HMGCS1, HMMR, HMOX1, HOMER1, HSPA13, HSPA5, HSPA9, ICAM1, IDO1, IER2, IFI16, IFI27, IFI30, IFI35, IFI44, IFI44L, IFI6, IFIH1, IFIT1, IFIT2, IFIT3, IFITM1, IL1R1, IL33, IL6, INSIG1, IRAK2, IRF1, ITGA2, ITK, ITPRIP, JAK2, KIF1A, KITLG, KLF10, KLF11, KLF5, KLF6, LAP3, LARP4, LARP6, LDLR, LGALS9, LHFPL2, LIF, LIPA, LIPG, LPIN1, MAFF, MAFG, MAP1LC3B, MAP2, MAPK6, ME1, MGP, MIMS1, MMP1, MSC, MSMO1, MT1X, MX1, MX2, MXD1, MYC, MYD88, NAMPT, NCOA7, NDRG1, NFIL3, NFKB1, NFKBIA, NFKBIZ, NLRC5, NMI, NOCT, NPC1, NRBF2, NT5C3A, NUDCD1, NUMB, OAS1, OAS2, OAS3, OASL, OTUD4, PAN2, PARP12, PARP14, PATL1, PFKFB3, PGD, PHLDA1, PIM1, PLAAT4, PLAU, PLAUR, PLIN2, PLSCR1, PMAIP1, PNP, PNPT1, POR, PPIF, PPM1K, PPP1R15A, PPP1R3B, PSMB9, PTGS2, PTX3, RALA, RASD1, RASSF8, RBMXL1, RDH10, RGS16, RGS2, RGS4, RHBDF2, RIGI, RIPK2, RND3, RNF114, RNF122, RNF149, RNF19B, RNF213, RPL17-C18orf32, RRAGC, RSAD2, RTP4, RYR1, SAMD9, SAMD9L, SAMHD1, SAT1, SCD, SCML1, SDCBP, SDE2, SEC24A, SECTM1, SELENOI, SEPHS2, SERINC5, SERPINB8, SERPING1, SESN2, SGK1, SH3BP5, SLC15A4, SLC16A1, SLC25A25, SLC25A28, SLC2A3, SLC30A1, SLC33A1, SLC35G2, SLC39A14, SLC39A8, SLC3A2, SLC43A3, SLC7A11, SLFN5, SOAT1, SOCS3, SOX11, SP100, SP110, SPP1, SPSB1, SQLE, SQOR, SQSTM1, SREBF2, SRXN1, STARD4, STAT1, SUPV3L1, TAP1, TAP2, TCIM, TDO2, TDRD7, TGIF1, THEMIS2, TMED5, TMED7-TICAM2, TMEM135, TMEM154, TMEM158, TMEM41B, TNFAIP3, TNFAIP8, TNFSF10, TOP1, TRAF1, TRAFD1, TRIB1, TRIB3, TRIM21, TRIM25, TRIM69, TXNRD1, TYMP, UBC, UBE2L6, UGDH, USP18, VEGFC, WARS1, WTAP, XAF1, XBP1, XIRP1, XRN1, ZBTB41, ZBTB43, ZC3HAV1, ZFP36, ZNF267, ZNFX1
Column: Table_2.XLSX-PA-DEG_up-gene_id
Caption: Click here for additional data file

Genes (345): ABCA1, ABHD3, ABTB3, ACAT2, ACSL3, AK4, ANGPTL4, ANKRD10, ANPEP, APOBEC3G, APOL2, APOL6, ARAP2, ARID5A, ARL5B, ATF3, ATP2B1, ATP6V1B2, B3GNT2, BATF2, BEX2, BHLHE40, BIRC3, BNIP3, BST2, BTG1, C21orf91, CA12, CASP4, CCDC59, CCDC71L, CCL7, CCL8, CCNT1, CD274, CD276, CD68, CDCP1, CEBPB, CEBPG, CENPL, CHST11, CLCN6, CLDN1, CMPK2, COQ10B, CPD, CPEB4, CREM, CSF1, CSRNP1, CSTB, CTSL, CTSS, CX3CL1, CXCL10, CXCL11, CXCL9, CYP51A1, CYSTM1, DAB2, DBI, DDIT3, DDIT4, DDX60, DDX60L, DHCR7, DKK1, DNAJB9, DRAXIN, DTX3L, DUSP5, DUSP6, DYRK3, E2F7, EDNRA, EEIG1, EGR2, EIF2AK2, EPAS1, EPB41, EPSTI1, ERO1A, ERRFI1, ETS2, EXOSC6, FABP3, FADS1, FADS2, FBXO39, FDFT1, FEM1C, FGR, FNIP1, FNIP2, FOSL1, FTH1, GBP1, GBP2, GBP3, GBP4, GBP5, GCLC, GCLM, GDF15, GEM, GLRX, GM2A, GNA13, GPAT3, GPNMB, GSR, HBEGF, HELZ2, HERC5, HERC6, HERPUD1, HIF1A, HK2, HKDC1, HMGA2, HMGCR, HMGCS1, HMMR, HMOX1, HOMER1, HSPA13, HSPA5, HSPA9, ICAM1, IDO1, IER2, IFI16, IFI27, IFI30, IFI35, IFI44, IFI44L, IFI6, IFIH1, IFIT1, IFIT2, IFIT3, IFITM1, IL1R1, IL33, IL6, INSIG1, IRAK2, IRF1, ITGA2, ITK, ITPRIP, JAK2, KIF1A, KITLG, KLF10, KLF11, KLF5, KLF6, LAP3, LARP4, LARP6, LDLR, LGALS9, LHFPL2, LIF, LIPA, LIPG, LPIN1, MAFF, MAFG, MAP1LC3B, MAP2, MAPK6, ME1, MGP, MIMS1, MMP1, MSANTD3-TMEFF1, MSC, MSMO1, MT1X, MX1, MX2, MXD1, MYC, MYD88, NAMPT, NCOA7, NDRG1, NFIL3, NFKB1, NFKBIA, NFKBIZ, NLRC5, NMI, NOCT, NPC1, NRBF2, NT5C3A, NUDCD1, NUMB, OAS1, OAS2, OAS3, OASL, OTUD4, PAN2, PARP12, PARP14, PATL1, PFKFB3, PGD, PHLDA1, PIM1, PLAAT4, PLAU, PLAUR, PLIN2, PLSCR1, PMAIP1, PNP, PNPT1, POR, PPIF, PPM1K, PPP1R15A, PPP1R3B, PSMB9, PTGS2, PTX3, RALA, RASD1, RASSF8, RBMXL1, RDH10, RGS16, RGS2, RGS4, RHBDF2, RIGI, RIPK2, RND3, RNF114, RNF122, RNF149, RNF19B, RNF213, RPL17-C18orf32, RRAGC, RSAD2, RTP4, RYR1, SAMD9, SAMD9L, SAMHD1, SAT1, SCD, SCML1, SDCBP, SDE2, SEC24A, SECTM1, SELENOI, SEPHS2, SERINC5, SERPINB8, SERPING1, SESN2, SGK1, SH3BP5, SLC15A4, SLC16A1, SLC25A25, SLC25A28, SLC2A3, SLC30A1, SLC33A1, SLC35G2, SLC39A14, SLC39A8, SLC3A2, SLC43A3, SLC7A11, SLFN5, SOAT1, SOCS3, SOD2, SOX11, SP100, SP110, SPP1, SPSB1, SQLE, SQOR, SQSTM1, SREBF2, SRXN1, STARD4, STAT1, SUPV3L1, TAP1, TAP2, TCIM, TDO2, TDRD7, TGIF1, THEMIS2, TMED5, TMED7-TICAM2, TMEM135, TMEM154, TMEM158, TMEM41B, TNFAIP3, TNFAIP8, TNFSF10, TOP1, TRAF1, TRAFD1, TRIB1, TRIB3, TRIM21, TRIM25, TRIM69, TXNRD1, TYMP, UBC, UBE2L6, UGDH, USP18, VEGFC, WARS1, WTAP, XAF1, XBP1, XIRP1, XRN1, ZBTB41, ZBTB43, ZC3HAV1, ZFP36, ZNF267, ZNFX1
Column: Table_2.XLSX-PA-DEG_up-PAvsVH_symbol
Caption: Click here for additional data file

Genes (362): ABCC10, ACAP3, ACKR3, ACOT8, ACTA2, ACTC1, ACTG2, ADAMTS10, ADAMTS15, AKIP1, ALDH1B1, ALDH4A1, ALKBH7, ALPK2, ANKRD1, ANO4, ANXA3, ANXA6, AP1G2, APBB3, ARHGEF1, ARHGEF17, ARHGEF25, ARL4D, ATF6B, ATP6V0E2, AUTS2, AVEN, B4GALT7, BAD, BCAM, BET1L, BMP4, BOK, BOP1, BTBD2, C11orf98, C12orf57, C18orf32, C1orf198, C8orf58, C8orf88, CABLES1, CABP7, CACNG4, CARD10, CCDC106, CCDC124, CCDC9B, CCN2, CCS, CD151, CDC42EP1, CDH11, CDH6, CDIPT, CDK2, CHCHD5, CHLSN, CKB, CNN1, CNN2, CNPY4, CORO1B, CPA4, CPSF1, CPT1C, CRIP2, CRLF1, CSAD, CSRP1, CTHRC1, CTIF, CUL7, DAPK3, DBN1, DCAKD, DCTN1, DDAH2, DELE1, DIXDC1, DLG4, DMPK, DPM3, DUS1L, DVL1, ECI1, EDN1, EGF, EHBP1L1, EHD2, EMILIN1, EML3, ENTPD4, EPHB4, EPS8L2, ERBB2, ERCC2, FAAP100, FAAP20, FAM193B, FAM89B, FBLIM1, FBXW5, FCHSD1, FGFR2, FHIP2B, FHOD1, FILIP1L, FLYWCH2, FPGS, FSCN1, FSD1, FZD2, FZD5, GABBR1, GABRE, GADD45GIP1, GATD1, GDF6, GIGYF1, GLIS2, GPR39, GPS1, GPSM1, H1-10, H2BC5, HACD1, HDAC10, HEXIM1, HIP1R, HSPB1, HYI, IAH1, ID1, ID3, IDH2, IFFO1, INTS1, IRF3, ISYNA1, ITSN1, JUP, KANK2, KCTD17, KCTD4, KDELR3, KIFC3, KIT, KLHDC8B, KRT19, KRT7, LAMA5, LCAT, LIMD2, LIMS2, LIX1, LLGL1, LMF2, LMO7, LMOD1, LOXL3, LOXL4, LRCH4, LRP5, LRRC17, LXN, LZTR1, MAGED4, MAN2C1, MAP3K12, MAPK12, MATCAP1, MBD3, MDFI, MED16, MEIS3, MICALL2, MN1, MOSPD3, MPST, MRNIP, MRPL12, MRPL41, MRPS34, MSRB3, MST1, MTSS2, MUC1, MUS81, MXD4, MYL9, MYO1C, MYRF, NABP1, NDUFA11, NDUFC2, NEXN, NFATC4, NHERF2, NLGN2, NME4, NMRAL1, NOX4, NPDC1, NPRL3, NR2F1, NUDT16L1, NUDT22, NXN, OBSL1, OCA2, PABPC1L, PACSIN3, PAFAH1B3, PALM, PAXX, PCBP4, PCDH10, PCSK7, PDK2, PDLIM2, PDLIM7, PHLDB1, PIAS3, PIDD1, PIGQ, PIK3IP1, PILRB, PLCB3, PLEKHG2, PLEKHG5, PLK2, PLPPR2, PLSCR3, PLXNA3, PLXNB1, PLXNB3, PMF1, PMM1, PNKP, PNPLA2, POLD4, POLR2L, PPOX, PPP1R9B, PRAG1, PRICKLE1, PRR5L, PSKH1, QTRT1, RAB11FIP3, RAB15, RABL6, RAMP1, RARB, RBM4B, RCN3, RDH5, REC8, RHOT2, RNPEPL1, ROBO3, ROGDI, ROMO1, RPRM, RPUSD3, RRAS, SAMD1, SAMD14, SARS2, SCRN2, SELENOH, SEMA3F, SERF1B, SERTAD4, SESN3, SGSM2, SH3GLB2, SHARPIN, SHISA4, SHROOM3, SIPA1, SLC10A3, SLC12A4, SLC25A11, SLC25A6, SLC2A4RG, SLC38A10, SLC39A13, SLC4A3, SLC75A1, SLFN12, SMARCD3, SMCO4, SMIM11, SMTN, SNRNP25, SPEG, SPPL2B, SPSB3, SSH3, ST6GAL2, STUB1, SUN2, SYDE1, SYNPO, TAF1C, TAF9B, TAX1BP3, TEAD3, TGFB1I1, TGFB2, TGFB3, THBS1, THY1, TLN2, TM7SF2, TMED1, TMEM134, TMEM175, TMEM178A, TMEM25, TMUB1, TNFRSF25, TNK2, TNS2, TOM1L2, TP53I13, TP53I3, TPM1, TPM2, TRAM2, TRAPPC14, TRAPPC5, TRIM41, TRMT2A, TSPAN18, TSPAN2, TST, TUBB2A, TUBB2B, TUBGCP6, UBL7, UCKL1, UPK3BL1, UQCC5, VGLL3, VPS51, WDR13, WNT5B, XRCC1, YIF1B, YIPF2, YPEL3, ZDHHC8, ZMIZ2, ZNF362, ZNF512B, ZNF692, ZNF703, ZNRD2
Column: Table_2.XLSX-PA-DEG_down-gene_id
Caption: Click here for additional data file

Genes (364): ABCC10, ACAP3, ACKR3, ACOT8, ACTA2, ACTC1, ACTG2, ADAMTS10, ADAMTS15, AKIP1, ALDH1B1, ALDH4A1, ALKBH7, ALPK2, ANKRD1, ANO4, ANXA3, ANXA6, AP1G2, APBB3, ARHGEF1, ARHGEF17, ARHGEF25, ARL4D, ATF6B, ATP6V0E2, AUTS2, AVEN, B4GALT7, BAD, BCAM, BET1L, BMP4, BOK, BOP1, BTBD2, C11orf98, C12orf57, C18orf32, C1orf198, C8orf58, C8orf88, CABLES1, CABP7, CACNG4, CARD10, CCDC106, CCDC124, CCDC9B, CCN2, CCS, CD151, CDC42EP1, CDH11, CDH6, CDIPT, CDK2, CHCHD5, CHLSN, CKB, CNN1, CNN2, CNPY4, CORO1B, CPA4, CPSF1, CPT1C, CRIP2, CRLF1, CSAD, CSRP1, CTHRC1, CTIF, CUL7, DAPK3, DBN1, DCAKD, DCTN1, DDAH2, DELE1, DIXDC1, DLG4, DMPK, DPM3, DUS1L, DVL1, ECI1, EDN1, EGF, EHBP1L1, EHD2, EMILIN1, EML3, ENTPD4, EPHB4, EPS8L2, ERBB2, ERCC2, FAAP100, FAAP20, FAM193B, FAM89B, FBLIM1, FBXW5, FCHSD1, FGFR2, FHIP2B, FHOD1, FILIP1L, FLYWCH2, FPGS, FSCN1, FSD1, FZD2, FZD5, GABBR1, GABRE, GADD45GIP1, GATD1, GDF6, GIGYF1, GLIS2, GPR39, GPS1, GPSM1, H1-10, H2BC5, HACD1, HDAC10, HEXIM1, HIP1R, HSPB1, HYI, IAH1, ID1, ID3, IDH2, IFFO1, INTS1, IRF3, ISYNA1, ITSN1, JUP, KANK2, KCTD17, KCTD4, KDELR3, KIFC3, KIT, KLHDC8B, KRT19, KRT7, LAMA5, LCAT, LIMD2, LIMS2, LIX1, LLGL1, LMF2, LMO7, LMOD1, LOXL3, LOXL4, LRCH4, LRP5, LRRC17, LXN, LZTR1, MAGED4, MAN2C1, MAP3K12, MAPK12, MATCAP1, MBD3, MDFI, MED16, MEIS3, MICALL2, MN1, MOSPD3, MPST, MRNIP, MRPL12, MRPL41, MRPS34, MSRB3, MST1, MTSS2, MUC1, MUS81, MXD4, MYL9, MYO1C, MYRF, NABP1, NDUFA11, NDUFC2, NEXN, NFATC4, NHERF2, NLGN2, NME4, NMRAL1, NOX4, NPDC1, NPEPL1, NPRL3, NR2F1, NUDT16L1, NUDT22, NXN, OBSL1, OCA2, PABPC1L, PACSIN3, PAFAH1B3, PALM, PAXX, PCBP4, PCDH10, PCSK7, PDK2, PDLIM2, PDLIM7, PHLDB1, PIAS3, PIDD1, PIGQ, PIK3IP1, PILRB, PLCB3, PLEKHG2, PLEKHG5, PLK2, PLPPR2, PLSCR3, PLXNA3, PLXNB1, PLXNB3, PMF1, PMM1, PNKP, PNPLA2, POLD4, POLR2L, PPOX, PPP1R9B, PRAG1, PRICKLE1, PRR5L, PSKH1, QTRT1, RAB11FIP3, RAB15, RABL6, RAMP1, RARB, RBM4B, RCN3, RDH5, REC8, RFLNA, RHOT2, RNPEPL1, ROBO3, ROGDI, ROMO1, RPRM, RPUSD3, RRAS, SAMD1, SAMD14, SARS2, SCRN2, SELENOH, SEMA3F, SERF1B, SERTAD4, SESN3, SGSM2, SH3GLB2, SHARPIN, SHISA4, SHROOM3, SIPA1, SLC10A3, SLC12A4, SLC25A11, SLC25A6, SLC2A4RG, SLC38A10, SLC39A13, SLC4A3, SLC75A1, SLFN12, SMARCD3, SMCO4, SMIM11, SMTN, SNRNP25, SPEG, SPPL2B, SPSB3, SSH3, ST6GAL2, STUB1, SUN2, SYDE1, SYNPO, TAF1C, TAF9B, TAX1BP3, TEAD3, TGFB1I1, TGFB2, TGFB3, THBS1, THY1, TLN2, TM7SF2, TMED1, TMEM134, TMEM175, TMEM178A, TMEM25, TMUB1, TNFRSF25, TNK2, TNS2, TOM1L2, TP53I13, TP53I3, TPM1, TPM2, TRAM2, TRAPPC14, TRAPPC5, TRIM41, TRMT2A, TSPAN18, TSPAN2, TST, TUBB2A, TUBB2B, TUBGCP6, UBL7, UCKL1, UPK3BL1, UQCC5, VGLL3, VPS51, WDR13, WNT5B, XRCC1, YIF1B, YIPF2, YPEL3, ZDHHC8, ZMIZ2, ZNF362, ZNF512B, ZNF692, ZNF703, ZNRD2
Column: Table_2.XLSX-PA-DEG_down-PAvsVH_symbol
Caption: Click here for additional data file

Genes (5): ALDH18A1, GFAP, GJB2, SLC1A3, SOX9
Column: Table_6.XLSX-Sheet1-gene_id; Table_6.XLSX-Sheet1-symbol
Caption: Click here for additional data file

Paper: PMC10679742
